Source: Rummagene, which extracts columns of genes from supplementary tables. Genes are given as human symbols even where the study used another organism, and not in the table's order.

Genes (135): TMEM163 OASL IFIH1 IFIT2 MME FGF5 CD34 IFI35 BATF2 COL12A1 VGLL3 USP18 IDO1 LGALS9B CDK1 SULF1 LRIG3 NR5A2 CASP1 IL6 SP110 CMPK2 RSAD2 SLC15A3 GABBR2 CFB PLSCR1 CXCL6 PSMB9 UBA7 NOG KCNAB1 PLA1A EPSTI1 PTPN22 KRTAP5-2 LGALS3BP CDH6 SAMD9 LYVE1 CCL5 XAF1 EMCN SOD2 TRIM25 TXNIP ZNF114 PARP9 IFI44L SHISA3 GBP1 SECTM1 VCAN OAS2 PTGS1 LAMP3 KRT7 TGFB2 ATL1 CLDN7 IFIT1 AK5 GK IFITM1 CTSK CAP2 RPL22L1 CYTL1 ITGA11 FILIP1 COLEC12 SERINC2 MX1 PAPPA PNPT1 DDX60 FZD3 SAMHD1 HMGCS1 ERV3-1 PARP14 ANOS1 TCIM MLKL PROM1 ITGA4 IFIT5 SERPINB2 CCND2 CXCL11 TRIM14 TENT5A DPP4 OAS1 DHX58 RELN MX2 RSPO3 LY6E SEMA3A C3 IL7R RFPL4A IFIT3 TLR3 NTN4 CHST1 LRRC8B IFI44 GFPT2 APOL1 DTX3L STAT1 SATB1 RTP4 RIGI SULF2 GBP4 TAGLN PDE7B CXCL10 MCTP1 FBLN5 SERPINE2 LGALS9C HERC6 DDX60L PLAAT4 ALDH1A1 OAS3 APOL6 HMOX1 CHRNA1 SYT14 IRF6
Column: NIHMS622580-supplement-1-s2_0-S0945053X14000924-mmc2.xlsx-HUVECs_JK_JinB8_vs_untreated_LI-Gene_Symbol
Caption: that was CD47-independent, of which 53 were down-regulated by EVs, and 112 were up-regulated (**Table S1**)

Genes (40): RAB5B GPAM UGT2B7 CREB3L2 POM121 HP BMPR1A OR52E8 STIM2 SLCO4C1 ZNF678 KRTAP21-1 OSGEP TAS2R5 OR8H3 SLC9B1 SPRR2A UBLCP1 C3orf62 ZBTB42 PPP1R11 UNC93A OR11H1 WBP2 SIAE PDE4DIP LDOC1 AQP7 OR5H15 RNF214 ARRB2 RBMS1 UGT2B10 MYRFL UBQLN4 SIPA1L3 GSTT4 CD34 MSL1 TMEM229B
Column: NIHMS622580-supplement-1-s2_0-S0945053X14000924-mmc3.xlsx-HUVECs_JKexo_HUVECs_JinB8exo_li-Gene_Symbol
Caption: genes showed responses to T cell EVs that were CD47 dependent (Fig. 5A and **Table S2**)

Genes (430): SPTBN1 DPY19L2 HNRNPD NDUFA12 GNG5 MRPS21 ASS1 PLPBP PPP1CC LMAN2 ALDOA UQCRC2 RPL5 YWHAG SUPT20H SH3TC2 TPT1 ILF2 RAB11B PHGDH COX8A PRDX2 ARMC6 H2AC7 NAP1L1 TOMM40 SLC25A3 OR1N2 MT-ND1 MAT2A UBA1 SSB GTSF1 CAP1 ARCN1 FOXR2 ACOT1 GAPDH C2CD3 LIAS CSNK2B SAA4 FBL ENO1 ANAPC4 NONO PSMB4 CC2D2B SAMM50 CLIC1 FFAR3 PSMC4 PKM DCBLD2 CD226 H4C5 EMP3 RPL18A H4C2 ANXA6 CD3E ATG2A SHMT2 RPS17 HNRNPA1 C19orf53 EFEMP1 SNRPA1 TUBA1C RESF1 LDHA MRPL51 MEA1 RAB5C UXT GAL3ST4 DPY19L1 PLP2 SLIRP DAD1 PPP1CA HDAC2 WDR1 APEX1 KIF5C SNRNP40 PPP1R2 SERP1 EEF2 UTP4 STAU2 CDK6 MT-CO3 MT-CO2 PAIP2 TJP1 TMEM50A MROH8 MMP8 H3C10 DHPS RBM4 H4C4 POMP PABPC3 EIF3A CD3G YWHAQ SPATA13 RPL27 RPS25 RPS28 ZFP37 NSA2 IAH1 H3C2 MT2A EIF4G2 RPS19 IFNB1 TP53BP1 RPL15 RPL28 FKBP1A MRPL20 MTHFD2 KATNA1 SLC22A24 UBC ERH LEF1 UBB H2BC14 ZBTB42 ZBTB40 PGAM4 CCDC124 SNRNP25 TGFBR2 S100A10 RPL13A URI1 IFI16 CSTB TXNL4A RPS27 SRI YBX1 H4C6 NDUFC2 MIF FDFT1 CLEC4D DUSP11 RPS14 TMEM87A BAZ1A LYVE1 SLC25A6 CAPZB EIF3L RPS8 SLC39A11 COPS3 CR1 CBX5 GFPT1 CAPRIN1 EIF3G ANP32E MDH2 CORO1A LYAR STK17B MT-ND2 CNOT8 POLR1H PGK1 SLC45A4 NDUFB5 H1-4 RPL41 CD274 RPL24 IL2RG OR1L1 MRPL9 HSP90AB1 MRPS31 RPL14 RAB14 SH3BGRL COPZ1 BUB1 PEF1 COPS6 ADA2 TAGLN2 CCT7 ERV3-1 MTPN RPL38 PDPK1 COX5A NARS1 ACTG1 ZNF630 RPL30 TUBA1B EIF5AL1 TIMMDC1 RPS20 IMPDH2 TECR RPLP2 RPS13 CCNG1 MYL6 AKAP3 ATP5MC1 ZBTB34 ARF1 GABARAPL2 RPS23 RPL10 RPL12 ATP6V0E1 ATPAF2 NEK7 H3C11 RAPGEF4 NUDT21 DGKB MRPL17 SRM SOD1 PSMD8 HSPA9 LDHB ATP6V0C INTS4 HBZ ARHGDIB ATP5F1B ECH1 OXA1L RNASEK AKAP13 RPS16 MT-ND4 EIF4H EPM2AIP1 VAT1 H4C11 LAPTM5 RAB7A CNOT1 ADA IGFBP2 RPL3 GABARAP RAC2 JPT1 SPIN2A ZNF439 TCF7 POLR2K UBE2Q1 GPR174 SNAPC3 AP3M1 HECTD4 CANX H1-5 YWHAE COX16 RPL8 HMGCR PIP4K2A BNIP3 PFN2 SLC47A1 RPS4X ODC1 CCT5 MCOLN3 RPS15 RPL36 TSEN15 RPL6 PSENEN H2BC15 HSPA8 MAP2K4 C19orf44 ADIPOR1 FGFBP2 CDK2AP1 NAA50 CSE1L RPL35 ARPC2 ATP5MF ZNF181 COG5 UBQLN1 GPX4 CCT3 ABCB1 PGD RPS11 DNAJB13 PHB1 CASP10 HNRNPUL1 CYP2B6 G3BP1 ETS1 BUB3 EEF1A1 SEMA6D TLE5 GATM SDHB UFC1 GDI1 TUBB H2AC20 APH1B ACTR3C CD1E H4C13 PCDHB16 RB1 H3C7 OSGEPL1 H4C3 CAPG MT-ND5 NACC2 H3C13 TMBIM6 RHOA TCP1 CNN2 WNT8A ACTB PAFAH1B3 GBP3 APIP ANKMY1 SMARCD2 TAL1 EIF3H OAZ1 UBA52 EIF1 IK MT-CO1 HSPA4 MAPRE1 H2AC21 RAB8A H3C14 LSM12 TUBG1 PSMF1 SFPQ EEF1G KHDRBS1 RPS3 TMSB4X POTEI ELMO1 UQCC2 H2BC12 PAICS VDAC3 CFL1 H4C8 PCBP2 GAK TRMT112 NUCKS1 VTA1 HSP90AA1 RPS6 TTC7B STT3A GNB1 RPS2 SLC35A4 PTBP1 POLR2H CSDE1 CALM3 RTRAF PFN1 FAM133B LCP1 MAGED1 KCNAB2 NCK1 GSTP1 EIF4B PABPC1 NT5DC2 GNAI2 FADS2 RPL4 SAMHD1 RPL18 WDR74 EIF3I GPN1 SSR2 MTA2 RPS26 PRDX1 BTF3 TAF5L ELF1 EIF3C PGBD5 PCNX2 DPP3 CEP152 PGAM1 GPI PRMT5
Column: NIHMS622580-supplement-1-s2_0-S0945053X14000924-mmc4.xlsx-Sheet1-Gene_Symbol
Caption: possibility, we performed microarray analyses of EVs derived from Jurkat and JinB8 T cells (**Table S3**)

Paper: PMC6176487
